Paper: PMC7018843
Gene lists read by software from the paper's tables and supplementary files (Rummagene). Names were converted to human gene symbols, whatever the organism studied; row order is not kept.

Column: 41467_2020_Article_14525.nxml--Standard_name
Caption: (healthy) samples, which enabled us to examine 28/35 human ortholog genes. We discovered that **1**  Modifiers of Aβ42 toxicity in protein secretion and degradation processesaCANX/CLGNTUSC3RFKDDOSTSEC63KDELR1/KDELR2/KEDLR3YIPF4/YIPF5/YIPF7COPG2HSD17B7RER1PIGQPIGORPN1
Genes (7): FMN1, KDELR1, PIGQ, RER1, RPN1, SEC63, WBP1

Column: 41467_2020_Article_14525.nxml--Human_ortholog
Genes (10): COPG2, DDOST, HSD17B7, PIGO, PIGQ, RER1, RFK, RPN1, SEC63, TUSC3
